Paper: PMC9476173
Gene lists read by software from the paper's tables and supplementary files (Rummagene). Names were converted to human gene symbols, whatever the organism studied; row order is not kept.

Column: ao2c04641.nxml--target
Caption: targets. That was to say they might be the key anti-inflammatory targets of YXB (**Table 1**)  56 Key Targets of the Anti-Inflammatory Effect of YXBIRAK1MMP1SIRT1NR3C1PRKCQBCL2L1PPARAMMP2PPARGTEKNOS3XIAPPTGS2CASP1RIPK2PTPN2VCAM1MMP3
Genes (19): AKT1 IL2 STAT3 SRC CASP8 JAK1 PIK3CA MAPK1 EGFR TP53 STAT1 IL1B TNF RELA JAK2 JUN NFKB1 IL6 MAPK14

Column: ao2c04641.nxml--target_1
Genes (19): ITGB2 MTOR SYK PRKCD CASP3 F2 TLR4 RIPK1 HIF1A CXCL8 VEGFA IKBKB PLG TNFRSF1A MMP9 MAPK8 NOS2 CHUK IKBKG

Column: ao2c04641.nxml--target_2
Genes (18): NOS3 PRKCQ RIPK2 SIRT1 MMP2 NR3C1 TEK PTPN2 PTGS2 MMP3 XIAP VCAM1 BCL2L1 IRAK1 CASP1 MMP1 PPARA PPARG
